Paper: PMC3797696
Source: Rummagene, which extracts columns of genes from supplementary tables. Genes are given as human symbols even where the study used another organism, and not in the table's order.

Column: pone.0077819.s003.xls-Sheet1-Unnamed_3
Caption: a number of SNVs and small indels that we could validate by Sanger sequencing (**Table S3**)  Validated whole exome sequencing results overlapping chromosome 11q aberrations. (XLS)  Click here for additional data file
Genes (24): NRXN2, KRTAP5-7, TMEM134, POU2AF3, NTM, UBE4A, FOXRED1, C2CD3, CEP164, FZD4, BCL9L, TMEM218, FAM111B, IGSF9B, MSANTD4, SSH3, FDXACB1, LPXN, SIDT2, CEP126, OR8K1, HEPHL1, NARS2, KCNK4

Column: pone.0077819.s004.xls-Sheet1-Table_S4_PCR_primers_and_program
Caption: publication by Sanada et al [27]. Primer sequences and PCR conditions are listed in **Table S4**  PCR primers and program. (XLS)  Click here for additional data file
Genes (5): CBL, SF1, LMO2, DDB1, EED
